Paper: PMC3964139
Gene lists read by software from the paper's tables and supplementary files (Rummagene). Names were converted to human gene symbols, whatever the organism studied; row order is not kept.

Column: v1.xml-Table_2-Unnamed_1; v1.xml--Gene
Genes (14): JAZF1, TCF7L2, KCNQ1, ADAMTS9, TSPAN8, MTNR1B, HHEX, CDKN2A, KCNJ11, CDC123, FTO, CDKAL1, IGF2BP2, SLC30A8
